Paper: PMC12495446
Source: Rummagene, which extracts columns of genes from supplementary tables. Genes are given as human symbols even where the study used another organism, and not in the table's order.

Column: mmc2.pdf-0-Gene_name
Genes (6): FAM111B, LDHA, ADAMTS2, GCNT2, SLC2A4, ENTREP1
